Paper: PMC9938746
Gene lists read by software from the paper's tables and supplementary files (Rummagene). Names were converted to human gene symbols, whatever the organism studied; row order is not kept.

Column: MGG3-11-e2099.nxml--Gene
Caption: the function of the proteins was done using various in silico prediction tools (Table **3**)  Pathogenicity assessment of the variants identified by WESPGM1DPM1RFT1GAAAGL
Genes (5): GAA, RFT1, AGL, DPM1, PGM1
